Gene lists read by software from the paper's tables and supplementary files (Rummagene). Names were converted to human gene symbols, whatever the organism studied; row order is not kept.

Genes (130): CCSER1, SPATS2L, CFTR, PCIF1, ENY2, YIPF7, CLUH, CAMKMT, NEURL2, SMURF2, XKR7, MTSS1, GNPDA2, ADAMTS17, SDSL, CTNNA3, PCDH18, BAG5, CERS3, STK17A, INPP5A, USH1C, ANGPT4, NTNG1, AVPR1A, RALYL, RPRD1B, CPLANE1, PCDH7, VRK2, CDKN2B, CLCC1, OXR1, GPSM2, WSB1, GABRA2, NRG1, PGGT1B, HECW1, WDR47, LHX5, SSBP2, VAV3, CCDC112, HM13, PLTP, SMPD3, USP24, WNT2, TDRD15, DUSP15, TBC1D20, SPRYD7, CD40, NCOA5, TPK1, REM1, TTI1, ID1, KCNRG, RNF144B, ZNF335, NUP155, CADM2, SERTM1, SLC52A3, PCDH10, ATP8A1, CDKL2, SCLT1, PNPT1, BLVRA, PATZ1, COA8, PDRG1, PLRG1, ACOT8, ABCC8, TCERG1L, KPNA3, GUF1, ROBO1, MEF2A, NUDCD1, FOXS1, WFDC2, CA2, TTLL9, BCL2L1, CFAP36, CNTNAP2, PWWP2B, ASZ1, KIF16B, PLBD2, MMP9, ATP6V0D2, FANCL, ADK, CEP95, CTNNBL1, TRIM13, LRP1B, TPCN1, LRRC17, VSTM2L, CDKN2A, SLC12A5, PIK3IP1, CDH22, TCF15, TNNC2, MYLK2, CEP162, CSNK2A1, SCRT2, TBX5, LIMK2, UBE2C, EFEMP1, GABRG1, PAFAH1B1, CTSA, SRXN1, SNX21, SNTG1, ZSWIM3, STXBP3, TPX2, NOS2
Column: Table1.xlsx-Supplementary_Table_7-Unnamed_3
Caption: Click here for additional data file

Genes (5): TTI1, ACOT8, HM13, SLC12A5, TPX2
Column: Table1.xlsx-Supplementary_Table_8-Unnamed_2
Caption: Click here for additional data file

Genes (40): ZNF335, SLCO4A1, ID1, MRGBP, CD40, COL9A3, GID8, TNNC2, SLC12A5, GATA5, UBE2C, TTI1, NCOA5, DIDO1, SNX21, ZSWIM3, HM13, PCIF1, MMP9, SLC35H1, BCL2L1, TCFL5, MYLK2, NEURL2, NTSR1, CTSA, OGFR, BHLHE23, REM1, CDH22, WFDC2, PCDH7, ELMO2, TPX2, ACOT8, MFF, SNRPN, COL4A3, SLC17A9, PLTP
Column: Table1.xlsx-Supplementary_Table_9-Supplementary_Table_9_Genes_under_the_selective_sweep_region_of_chromosome_20_4_and_9
Caption: Click here for additional data file

Paper: PMC10325862
